Paper: PMC9327311
Gene lists read by software from the paper's tables and supplementary files (Rummagene). Names were converted to human gene symbols, whatever the organism studied; row order is not kept.

Column: 13287_2022_Article_3040.nxml--Target
Caption: The cells were fixed using 4% paraformaldehyde (PFA) (Thermo Fisher Scientific) and permeabilized with 0.**1**  Primary antibodies, secondary antibodies, and stains for flow cytometry, immunostaining, and immunoblotting experimentsOCT-4MIXL1PAX8CITED1SIX2PODXLNEPHRIN (NPHS1)SYNPOMAFB
Genes (7): CITED1, MAFB, MIXL1, PAX8, PODXL, SIX2, SYNPO
